Paper: PMC10224728
Gene lists read by software from the paper's tables and supplementary files (Rummagene). Names were converted to human gene symbols, whatever the organism studied; row order is not kept.

Column: ijgm-16-1953.nxml--Markers
Caption: = 1.49e−21. The results are shown in Figure 6G. In addition, as shown in **Table 4**  Correlation Between P4HA3 and Immune Cell-Specific Markers in Colon AdenocarcinomaCD8ACD8BCD3DCD2CD79ACD19CSF1RCD86IL10CD68PTGS2NOS2CD163VSIG4CCR7CEACAM8KIR3DL2KIR3DL1KIR2DL3KIR2DL1HLA-DPB1CD1CSTAT1STAT4STAT6GATA3BCL6IL21STAT3IL17ACCR8FOXP3CTLA4LAG3
Genes (34): IL10, CD68, CD3D, CCR7, IL21, FOXP3, NOS2, CCR8, STAT4, CD1C, CSF1R, STAT3, CTLA4, CEACAM8, CD163, CD86, KIR3DL2, PTGS2, CD8A, BCL6, CD19, STAT6, HLA-DPB1, GATA3, CD8B, KIR2DL1, LAG3, KIR3DL1, KIR2DL3, VSIG4, STAT1, CD79A, IL17A, CD2
